Paper: PMC11754113
Gene lists read by software from the paper's tables and supplementary files (Rummagene). Names were converted to human gene symbols, whatever the organism studied; row order is not kept.

Column: 41586_2024_8314_MOESM4_ESM.xlsx-Fig2b_IL2RA_stim_timecourse-Gene; 41586_2024_8314_MOESM10_ESM.xlsx-Extended_data_fig_2g_CTLA4_flow-Gene
Genes (12): KLF2, GATA3, ZNF217, PPP1R12C, MYC, CBFB, MED12, TAF5L, PRDM1, SOCS3, NFKB2, BPTF

Column: 41586_2024_8314_MOESM5_ESM.xlsx-Main_3a_activation_score_Teff-sg_target; 41586_2024_8314_MOESM8_ESM.xlsx-Main_fig6a_perturb-pool_counts-sg_target; 41586_2024_8314_MOESM11_ESM.xlsx-Extended_3a_PB_KD_efficiency-gene_name; 41586_2024_8314_MOESM11_ESM.xlsx-Extended_3a_PB_KD_efficiency-Knock-down; 41586_2024_8314_MOESM11_ESM.xlsx-Extended_3d_activation_Treg-sg_target; and 2 more
Genes (28): LEF1, ETS1, DNMT1, MED11, KLF13, FOXO1, MED24, IRF2, STAT5B, MYB, CBFB, IRF1, BPTF, IL2RA, MEF2D, NFKB2, ATXN7L3, KLF2, IRF4, MYC, BACH2, PRDM1, USP22, SOCS3, TAF5L, MED12, BATF, ZNF217

Column: 41586_2024_8314_MOESM5_ESM.xlsx-Main_3b-3c_PB_Teff_node-sg_target
Genes (16): STAT5B, FOXO1, LEF1, BATF, MED12, MED11, IRF4, ETS1, SOCS3, KLF2, MYB, DNMT1, MYC, NFKB2, USP22, MED24

Column: 41586_2024_8314_MOESM5_ESM.xlsx-Main_3b-3c_PB_Teff_edges-from
Genes (14): MYB, IRF4, BATF, MED24, KLF2, LEF1, DNMT1, MED12, USP22, MED11, SOCS3, MYC, STAT5B, NFKB2

Column: 41586_2024_8314_MOESM5_ESM.xlsx-Main_3b-3c_PB_Teff_edges-to
Genes (14): LEF1, MED12, MYC, STAT5B, IRF4, NFKB2, BATF, KLF2, SOCS3, MYB, USP22, FOXO1, DNMT1, ETS1

Column: 41586_2024_8314_MOESM6_ESM.xlsx-Main_fig4c_Extended_5b_HM_value-gene; 41586_2024_8314_MOESM6_ESM.xlsx-Main_fig4c_extended_5b_anno_row-gene; 41586_2024_8314_MOESM13_ESM.xlsx-Main_fig4c_Extended_5b_HM_value-gene; 41586_2024_8314_MOESM13_ESM.xlsx-Main_fig4c_extended_5b_anno_row-gene
Genes (90): KLF13, IL2RB, IRF1, HIVEP2, IL4R, MED11, IFNGR2, CBFB, IL2RA, KLF6, ARID5A, TFDP1, RBPJ, ZNF148, RUNX3, STAT5B, JUNB, TGIF2, SOCS3, NFIL3, JAK3, ABCF1, ZNF25, LEF1, ZBTB32, IRF4, DNMT1, PRDM1, RXRB, FLI1, ZEB1, SS18, ELP2, KLF3, NR2C2, ERF, MBD2, STAT6, IL2, MEF2D, TAF5L, NR4A3, REST, SRF, ZMYND8, BACH2, STAT5A, ETV3, MED30, CEBPZ, IKZF3, CEBPB, ETS1, RAD21, TCF3, FOXN2, MED12, ATF4, USP22, KMT2A, SATB1, IRF2, IKZF2, MYB, CREM, BPTF, TFAP4, PKNOX1, TNFAIP3, SP3, PURA, BATF, RUNX1, FOXP3, ZNF217, BCL11B, IKZF1, GFI1, STAT3, GATA3, IL15RA, USF2, FOXP1, NFKB2, FOXO1, MYC, KLF2, YBX1, HNRNPK, IFNGR1

Column: 41586_2024_8314_MOESM6_ESM.xlsx-Main_fig4d_bulk_RNA_edges-KO; 41586_2024_8314_MOESM6_ESM.xlsx-Main_fig4d_bulk_RNA_edges-gene_name; 41586_2024_8314_MOESM13_ESM.xlsx-Main_fig4d_bulk_RNA_edges-KO; 41586_2024_8314_MOESM13_ESM.xlsx-Main_fig4d_bulk_RNA_edges-gene_name
Genes (8): IRF4, BATF, GATA3, MYB, IL2RA, KLF2, MED12, SOCS3

Column: 41586_2024_8314_MOESM9_ESM.xlsx-Extended_fig1e_norm_counts_hm-gene_name; 41586_2024_8314_MOESM9_ESM.xlsx-Extended_fig1e_hm_annotation-id
Genes (122): TFDP1, THRA, SS18, STAT5B, DDX39B, IL4R, FLI1, RUNX1, IL2RA, HIVEP2, FOXP3, IFNGR1, USF2, GATA3, JAK3, MYB, FOXK1, TGIF2, FOXN2, MTF2, TFAP4, MYC, IL2RB, BCL11B, IRF1, BATF, ETV3, ZBTB14, ZNF114, NR2F6, SOCS3, CEBPB, RAD21, SP3, MTF1, ABCF1, NR4A3, SMARCB1, FOXP1, MED30, ETS1, TNFAIP3, STAT5A, RNF20, KLF13, GLIS2, CBFB, JUNB, MED14, SETDB1, TBP, KMT2A, KLF3, NFIL3, ZNF574, LEF1, BPTF, KLF2, ZZZ3, IRF4, ZNF384, CREB1, PRDM1, ELP2, RELA, VPS52, TCF3, CEBPZ, IL2, ZBTB3, RXRB, TAF5L, KLF6, REST, IFNGR2, CREM, PKNOX1, MED12, CIC, BACH2, NR2C2, PTF1A, GFI1, IRF2, ZNF148, RARA, ZEB1, ATXN7L3, ARID5A, E4F1, MBD2, ZMYND8, FOXO1, MYNN, SRF, RUNX3, USP22, ZBTB32, ZBTB2, MED11, ZNF236, RBPJ, NFKB2, STAT3, IKZF2, GABPA, DNMT1, ZNF217, ZNF25, ERF, STAT6, IKZF1, HNRNPK, IL15RA, MEF2D, YBX1, ATF4, ZKSCAN2, PURA, SATB1, PTEN, IKZF3

Column: 41586_2024_8314_MOESM10_ESM.xlsx-Extended_data_fig_2b_Treg_val-Gene
Genes (18): USP22, MED11, ATXN7L3, ZNF217, MED30, MBD2, BPTF, FOXO1, MYC, TAF5L, MEF2D, MED14, PTEN, DNMT1, MED12, HIVEP2, FOXP3, BATF

Column: 41586_2024_8314_MOESM10_ESM.xlsx-Extended_2d_genotyping_val-Gene
Genes (20): PTEN, MYC, HIVEP2, BPTF, DNMT1, IL2RA, ATXN7L3, BATF, MBD2, MED11, PPP1R12C, MED30, ZNF217, USP22, MED12, TAF5L, FOXP3, MEF2D, FOXO1, MED14

Column: 41586_2024_8314_MOESM10_ESM.xlsx-Extended_2e_cell_type_flow-Gene
Genes (14): ZNF217, USP22, BATF, FOXP3, MED12, PPP1R12C, TAF5L, ATXN7L3, MED14, FOXO1, PTEN, MED30, BPTF, MED11

Column: 41586_2024_8314_MOESM11_ESM.xlsx-Extended_3b-c_costim_recep_lig-ADT
Genes (12): CD86, CD27, CD28, CD48, TNFRSF9, CD2, DPP4, TNFRSF4, CD40LG, ICOS, TNFRSF14, CD58

Column: 41586_2024_8314_MOESM11_ESM.xlsx-Extended_3b-c_costim_recep_lig-Knock-down
Genes (19): DNMT1, MYC, NFKB2, CBFB, MED24, MYB, IRF1, ETS1, IRF4, KLF2, MED12, STAT5B, IL2RA, SOCS3, MED11, IRF2, USP22, BPTF, BATF

Column: 41586_2024_8314_MOESM11_ESM.xlsx-Extended_3e-f_PB_network_nodes-sg_target
Genes (13): SOCS3, NFKB2, FOXO1, MYC, MYB, KLF2, IRF4, MED24, STAT5B, MED12, BPTF, MED11, ETS1

Column: 41586_2024_8314_MOESM11_ESM.xlsx-Extended_3e-f_PB_network_edges-from
Genes (10): NFKB2, KLF2, MYB, MYC, MED24, IRF4, BPTF, MED11, STAT5B, MED12

Column: 41586_2024_8314_MOESM11_ESM.xlsx-Extended_3e-f_PB_network_edges-to
Genes (11): NFKB2, MED11, SOCS3, MYB, ETS1, KLF2, STAT5B, MED12, FOXO1, MYC, BPTF

Column: 41586_2024_8314_MOESM12_ESM.xlsx-Extended_fig4c_cell_type_genes-gene_name
Genes (21): RORC, TGFB1, TBX21, TGFB2, CXCL8, IL17F, IFNG, STAT5A, IL10, IL5, IL22, STAT5B, CXCL9, IL17A, FOXP3, IL2, IL4, CXCL10, TNF, GATA3, IL13

Column: 41586_2024_8314_MOESM14_ESM.xlsx-Extended_fig6a_arrayed_med_KO-Gene; 41586_2024_8314_MOESM14_ESM.xlsx-Extended_fig6b_med_genotyping-Gene
Genes (32): MED12, MED11, MED19, MED10, MED23, MED1, MED26, CCNC, MED7, MED14, MED4, MED22, MED18, MED29, MED31, PPP1R12C, MED24, MED6, MED20, MED9, MED15, MED30, CDK8, MED16, MED8, MED25, MED17, MED13, MED12L, MED28, MED21, MED27

Column: 41586_2024_8314_MOESM14_ESM.xlsx-Extended_fig6c_altered_H3K27ac-KO
Genes (8): ZNF217, USP22, TAF5L, MED12, MED11, MED24, ATXN7L3, BATF

Column: 41586_2024_8314_MOESM17_ESM.xlsx-Extended_fig10d_cytoscape_RNA-Ensembl; 41586_2024_8314_MOESM17_ESM.xlsx-Extended_fig10d_cytoscape_RNA-name
Genes (79): BCL2L1, TRAF2, NFKB1, CASP4, IRF3, BAX, TP73, CASP2, TRADD, BCL2L11, IRF2, BIRC2, LTA, RIPK1, IRF1, TNF, MYC, IRF4, IKBKG, CASP1, IRF6, GZMB, CASP7, BAD, JUN, MCL1, TNFRSF1A, TP63, IRF5, TNFRSF10B, TP53, MAP2K4, CASP9, RELA, PRF1, CFLAR, FAS, CASP10, CASP8, CHUK, BIRC3, TNFSF10, HELLS, MAP3K1, BNIP3L, BBC3, CDKN2A, NFKBIB, BID, DFFB, MAPK10, DFFA, CYCS, FASLG, CASP3, IRF7, TRAF1, DIABLO, BCL2L2, CASP6, PMAIP1, NFKBIA, CRADD, TNFRSF21, MDM2, BAK1, BIRC5, FADD, BOK, NFKBIE, SCAF11, APAF1, BCL2, TNFRSF25, HRK, TRAF3, XIAP, IKBKB, TNFRSF1B
